Source: Rummagene, which extracts columns of genes from supplementary tables. Genes are given as human symbols even where the study used another organism, and not in the table's order.

Genes (61): ABHD18, ANGPTL7, ANKRD33B, ANO9, AOAH, ATP1B4, ATRNL1, BANK1, BRINP1, CACNA1B, CHL1, CISH, CLEC12A, COLQ, CR1, CSF2RB, CSF3R, DNAH3, ECT2L, ENOX1, FAM184A, FCGR3A, FGD3, FGFR2, FPGT-TNNI3K, FRMPD1, GPR132, GPR141, HELB, IGFLR1, IL12RB2, IL18RAP, JAK3, KCNA6, KCND2, KCNJ2, KLHL6, KYNU, LBH, LCK, LILRB1, NOS1, OSCAR, PKP1, PLAC8, PYHIN1, RORB, SIDT1, SLAMF1, SLC11A1, SMYD2, SP140, STC2, TM7SF2, TNFAIP8, TNFRSF11B, TRIQK, TXK, UBASH3A, VDR, ZNF831
Column: 40246_2025_760_MOESM2_ESM.xlsx-Table_S4-mRNA; 40246_2025_760_MOESM2_ESM.xlsx-Table_S4-mRNA_1

Genes (16): ABHD18, ANKRD33B, ATRNL1, CHL1, CR1, ECT2L, ENOX1, HELB, JAK3, KCNA6, LBH, OSCAR, STC2, TNFRSF11B, VDR, ZNF831
Column: 40246_2025_760_MOESM2_ESM.xlsx-Table_S5-mRNA

Genes (490): ABCC3, ABHD18, ABRA, ACP5, ACTA1, ACTA2, ADAM28, ADAP2, ADGRE1, ADGRE2, ADORA3, AIF1, AKAP3, ALCAM, ALOX5, AMDHD1, ANGPTL4, ANGPTL7, ANKRD33B, ANO3, ANO9, ANPEP, AOAH, APBB1IP, APOA1, APOBR, APOC1, AQP4, ARHGAP30, ARHGAP45, ARHGAP9, ART5, ASTN2, ATP1B4, ATP8B4, ATRNL1, BANK1, BATF, BATF3, BCAT1, BCL11B, BCL2A1, BEX2, BIN2, BIRC7, BLK, BLNK, BMP7, BMP8A, BRINP1, BRIP1, BTK, BTLA, C11orf21, C16orf54, C1QB, C1QC, C1orf105, C2, C3AR1, C4orf50, C5AR1, C5AR2, CA14, CACNA1B, CACNA1D, CACNA1G, CAMK4, CAPG, CARD11, CARD9, CARMIL2, CARNS1, CCDC163, CCDC170, CCL18, CCL19, CCL22, CCL3, CCL4, CCL5, CCR1, CCR2, CCR5, CCR6, CCR7, CD14, CD1B, CD2, CD209, CD247, CD28, CD300A, CD300C, CD300LB, CD33, CD37, CD3D, CD3E, CD4, CD48, CD52, CD53, CD6, CD68, CD72, CD79A, CD84, CD86, CD96, CDCP1, CDH17, CDS1, CEACAM21, CEBPA, CEL, CEMIP, CHGB, CHI3L1, CHI3L2, CHL1, CIDEA, CISH, CLEC10A, CLEC12A, COL21A1, COLEC10, COLQ, CORO1A, CPLX3, CPVL, CR1, CRYBB1, CSF2RB, CSF3R, CTSC, CTSS, CX3CR1, CXCL16, CYP1A1, CYP26B1, CYP2S1, CYTH4, DACT2, DAPP1, DCANP1, DEF6, DENND1C, DENND2D, DHRS9, DIAPH3, DIO3, DNAAF11, DNAH3, DNASE1L3, DNLZ, DOCK10, DOCK2, DOCK8, DOK2, DPEP2, ECT2L, EIF3CL, EMILIN2, ENOX1, EPB41L4B, ETV4, EVI2A, EVI2B, F13A1, FABP4, FAM181B, FAM184A, FASLG, FBP1, FCER1G, FCGR1A, FCGR2A, FCGR3A, FCHO1, FCMR, FCN1, FCRL1, FCRL2, FCRL5, FCRL6, FERMT3, FGD3, FGF18, FGFR2, FGR, FHL2, FOLR2, FPGT-TNNI3K, FPR3, FRMPD1, FYB1, GAL3ST3, GALNT6, GALNTL5, GAPT, GAS2L3, GBP5, GDF2, GFI1, GJD2, GMFG, GNA15, GNAL, GPR132, GPR141, GPR171, GPR174, GPR34, GPR65, GPR88, GPSM3, GREM1, GRIA1, GSDMC, GZMH, HAVCR2, HCK, HCLS1, HELB, HK3, HLA-DMA, HLA-DMB, HLA-DRA, HMOX1, HOXB3, HPCAL4, HPN, HPSE, HRK, HSPA6, ICOS, IFI30, IGFBP2, IGFLR1, IGFN1, IGLL5, IGSF1, IGSF21, IGSF6, IKZF1, IKZF3, IL10, IL10RA, IL12RB2, IL18RAP, IL1B, IL1RN, IL2RG, IL4I1, IL7R, IRF5, IRF8, ITGA4, ITGAL, ITGAX, ITGB2, ITGB7, ITK, JAK3, JAML, JCHAIN, KCNA6, KCND2, KCNJ2, KCNK13, KCNN1, KCNN4, KLHL6, KLRB1, KMO, KYNU, LAIR1, LAMP3, LAPTM5, LAT2, LAX1, LBH, LCK, LCNL1, LCP1, LCP2, LEP, LGALS2, LGI3, LILRA5, LILRA6, LILRB1, LILRB2, LILRB3, LILRB4, LINGO4, LIPA, LMAN1L, LRRC25, LRRC63, LST1, LTB, LUZP2, LY9, LYZ, MAP4K1, MAPT, MARCO, MATK, MEI4, MKRN2OS, MKX, MMP11, MMP12, MMP9, MNDA, MOG, MPEG1, MS4A1, MS4A14, MS4A7, MSR1, MT1X, MUSTN1, MYBPHL, MYO1F, MYO1G, MYO5B, MZB1, NABP1, NCF1, NCF2, NCF4, NCKAP1L, NFAM1, NKAIN2, NLRC4, NLRP12, NOS1, NPL, NUGGC, OSCAR, P2RY10, PAX5, PDE8B, PDK4, PIK3AP1, PIK3CG, PIK3R5, PKP1, PLA2G7, PLAC8, PLCB2, PLEK, PLEKHB1, PNCK, POU2AF1, POU2F2, PRF1, PRKAB2, PRKCQ, PRMT8, PRODH, PRSS36, PRUNE2, PSD4, PSTPIP1, PTAFR, PTCRA, PTPN22, PTPN6, PTPN7, PTPRC, PTPRO, PTX3, PWWP3B, PYGM, PYHIN1, RAB39A, RAC2, RASAL3, RASD1, RBM47, RCAN1, RGS18, RGS6, RHOH, RNASE6, RNF128, RORB, RPS6KA1, RTN1, RUBCNL, RUNX1, RUNX3, S100A14, S100A9, SAMD3, SAMSN1, SASH3, SCIMP, SCML4, SDC1, SEC14L5, SERPINA1, SERPINA3, SFRP5, SH3BP1, SIDT1, SIGLEC11, SIGLEC9, SKAP1, SLA, SLAMF1, SLAMF6, SLAMF7, SLAMF8, SLC11A1, SLC17A9, SLC22A16, SLC2A5, SLC37A2, SLC46A2, SLC5A10, SLC7A7, SMTNL2, SMYD2, SNAI1, SNCB, SNX20, SNX22, SP140, SPI1, SPN, SPP1, ST14, STC2, STOX1, STXBP2, SUSD4, SYK, TASL, TBC1D10C, TENT5B, TFEC, THEMIS, THEMIS2, TIMP1, TIPE2, TLL2, TLR1, TLR10, TLR2, TLR7, TLR8, TM4SF19, TM7SF2, TMC8, TMEM132E, TMEM200A, TMEM200C, TNFAIP8, TNFRSF11A, TNFRSF11B, TNFSF14, TNFSF8, TPD52L1, TRAF3IP3, TREM1, TREM2, TREML1, TRIQK, TRPC5OS, TUBB4A, TXK, TYROBP, UBASH3A, UCP2, USH1G, UTS2, VAMP8, VAV1, VCAM1, VDR, VSIG4, WAS, WDFY4, XCR1, ZNF831
Column: 40246_2025_760_MOESM2_ESM.xlsx-Table_S6-mRNA

Genes (15): ABHD18, ANKRD33B, ATRNL1, CR1, ECT2L, ENOX1, HELB, JAK3, KCNA6, LBH, OSCAR, STC2, TNFRSF11B, VDR, ZNF831
Column: 40246_2025_760_MOESM2_ESM.xlsx-Table_S7-mRNA

Genes (9): ATRNL1, ECT2L, ENOX1, HELB, KCNA6, LBH, OSCAR, STC2, ZNF831
Column: 40246_2025_760_MOESM2_ESM.xlsx-Table_S9-GeneSymbols

Paper: PMC12070608
